Gene lists read by software from the paper's tables and supplementary files (Rummagene). Names were converted to human gene symbols, whatever the organism studied; row order is not kept.

Genes (5): ACKR2, DIO2, DIO3, MAB21L3, NDE1
Column: 204_2023_3442_MOESM8_ESM.xlsx-log2Fold_change_data_DEGs-Unnamed_6
Caption: Supplementary file8 (XLSX 494 KB)

Genes (6): KRT1, KRT3, KRT4, KRT5, KRT7, NDE1
Column: 204_2023_3442_MOESM8_ESM.xlsx-log2Fold_change_data_DEGs-Unnamed_17
Caption: Supplementary file8 (XLSX 494 KB)

Paper: PMC9968686
